Source: Rummagene, which extracts columns of genes from supplementary tables. Genes are given as human symbols even where the study used another organism, and not in the table's order.

Genes (6): CA2, AKR1C1, GRM2, CPB1, TDO2, MMP7
Column: 40360_2025_1057_MOESM5_ESM.xls-Sheet1-Unnamed_1

Paper: PMC12777304
